Paper: PMC5707401 (part 3 of 5)
Source: Rummagene, which extracts columns of genes from supplementary tables. Genes are given as human symbols even where the study used another organism, and not in the table's order.

Column: 41598_2017_16695_MOESM2_ESM.xlsx-MKRN2_conventional_SILAC_AP-Gene_names
Caption: AP, we analyzed its ability to identify the interaction partners of the well-characterized RBUL PRPF**1**  Supplementary Table 1
Genes (868): TRIM25 TRMT112 GFM2 GNB1L SUGT1 RPL21 TSFM ZC3HAV1L S100A9 SERPINB12 SLIRP PRKCA MYO1B MRPL14 HSPD1 PABPC1 SEC22B NACA VIPAS39 EFTUD2 JAK1 NSF TARS1 WARS1 ANKRD27 HNRNPA3 ATP5F1A GSTP1 PDIA3 PIP PDCD6IP PYCR1 PRKDC DHX36 PHGDH AIMP2 EIF3F RPS18 DNAJC3 SERPINB5 CCT5 RUVBL1 MSI1 PSMC3 SART1 NDFIP1 PKM PIAS1 CTSD SENP3 FEN1 MACROH2A1 LRRC40 SPRR1A HMGB1 SMC1A COPB1 RPN1 DARS1 PCNA HADHA NANS HNRNPA2B1 CLTC RARS1 COMT DHX30 DHX9 EIF2S2 H3-7 RPS24 WDR70 RPL36 UBAC2 CBR1 PDHB ALDH5A1 DHRS4 PGK1 ADK RPS8 TF CARM1 ADSS2 DKC1 CDC37 POLR1C LONP1 DNAJB6 YBX1 DCTN5 PRDX2 RANBP2 CDK13 ZC3H8 PSMC5 HSPA5 CMAS SSBP1 HNRNPL MRE11 DSP RPL27 POF1B MRPS26 RPL7 CALML5 TACO1 OXCT1 NSFL1C NONO ENO1 ACIN1 RTCB IGF2BP3 RUVBL2 GNL3L ACADM GTF3C4 CPNE3 RPL28 DNAJB11 SRSF9 RPL32 ARHGEF2 ALAS1 KARS1 TRAP1 LARP4 MRPS9 AKAP11 ALDOA RPLP1 GMPPB RBBP4 RPL38 SFXN3 COPA HSPB8 U2AF2 DDX18 KIF5B NIFK BAG2 RB1CC1 LBR SND1 SNU13 PSMC2 NUP188 SLC25A22 CCT3 TIMM44 SFPQ TUBA4A MRPS7 RPS6 ATAD3B ASPRV1 FTSJ3 MYH9 RFC4 HNRNPD DDX39B CLPX TFAM ITPA CCT2 SNX27 RPS27 FAHD1 CNP HACD3 RFC1 HUWE1 SRRT POLR1D RPS11 RPS29 CLK3 SPRR1B DIS3 SMC3 BLVRA THOC6 CDC73 L2HGDH ATP5F1C TOP2A RPS9 RPLP2 ZC3H18 PRPF8 MRPS22 TUBA1C SSRP1 ACOT7 GUF1 DIAPH1 KHDRBS1 EIF3I FASN ELAVL1 RPL10 GTPBP4 RAN PRPF19 CCT8 ALDH18A1 RPL18A RPA1 BANF1 RPS15 FLNC DDX17 RPL35A PFAS MARK2 GPRASP2 MRPS14 SLC25A12 MCCC1 SRSF1 EXD2 MACROH2A2 DCTN2 FECH RACK1 EIF2D FDPS GC PSMD12 VCP PNN RPL18 PYGL GTF3C3 DIMT1 HLTF UPF1 EEF1D RPS12 HDDC2 SUGP2 MRPS5 RPSA NFXL1 SLTM DCD ACSL3 RPL22 DNAJA2 ANKRD28 EIF4A3 KNL1 MRPS28 H1-2 UBE3C CACYBP NGDN RPS7 HDHD5 EEF2 RPS23 DPM1 CBLN4 HNRNPR FAU RCC1 TUBA1B VPS26A CDIPT NUP107 CLPB RFC5 STAU1 NUCLEOLIN HNRNPU DCAF13 MRPS23 TMSB10 CFHR5 EIF2AK2 COPG2 RPL19 KRT6B SPRR2G DDX39A POLR2B YWHAG HNRNPH3 CEPT1 ACO2 HSPA9 RNASEH2A RPS16 YWHAZ SPRR2B TCOF1 USP9X PGLS PRKAR2A RPL27A GAPDH TAF15 CSE1L AZGP1 HADHB DNAJA3 SRSF2 WAPL RPL4 RPS20 PABPC4 GSPT1 SFXN1 RNPS1 DCAF7 CAP1 ZNF326 CIAO1 RFC2 EEF1B2 RANBP1 STOML2 CANX ELOB CPNE1 SF3B5 TECR AAR2 TUBB SERBP1 PRPS1 RNH1 MTPAP SDCBP PPL MRPL45 SDHB WRNIP1 CALML3 HNRNPH2 ANXA1 RPS3A YWHAE NHP2 AIMP1 NOLC1 SLC25A13 DUS3L DDX5 MYO1C PPWD1 EIF4G2 TRA2B LEMD3 DSG1 THRAP3 UGDH XRCC3 TUBB2A NUP214 RAB21 RPS5 CDC7 H1-0 LARP4B MTREX TCP1 MAK16 ATP1A1 DSC1 SSR3 ARHGDIA CCNT1 JUP GMPS CCT6A PPIL4 IARS1 KATNAL2 MRPS18B NUP93 SAMD1 TARDBP AP3D1 USP14 MKI67 IGF2BP1 WDHD1 SPTLC1 DAZAP1 SPRR2D TKT PGAM1 RPS25 IDH3A TPI1 SNRPA1 CCDC86 FBL CAD DDX27 SUPV3L1 PKN2 TGM3 HNRNPDL SSU72 EMD PDE12 SEC16A RPL9 ARCN1 LGALS3 ANKHD1 RNF138 COPB2 FABP5 TUBB2B BOP1 HIGD1A FAR1 EPRS1 MEMO1 SSR4 AKAP8L RPL10A RBM39 CSTF1 ACTG1 SACK1H SLC25A15 SUPT16H SMARCA5 GANAB PPP1R8 COPG1 SFXN4 PRKRA CTPS1 EWSR1 PARP1 MRNIP TUBB4A ZMYM4 PKP3 RO60 IARS2 EPPK1 GYS1 RPS27L ELMOD1 PTMA MCM3 NCBP1 ALDH1L2 NPM1 RPL35 TCF4 UCHL1 TXNDC17 CUL1 BAG3 RPL7L1 AP2A1 PDXP HMCES DNAJA1 RPS21 TUBB8 MRPS21 PPM1F NOSIP ARV1 RPL7A PDIA6 RPL5 GAK PGP AIFM1 MRPS17 TRIP6 KPNA6 PNP MAGED2 NSUN2 FARSA RBM14 CNBP HNRNPF COPE PA2G4 ALG1 HNRNPAB KIF13B RCN1 SAMHD1 CMPK1 NOP58 NUCKS1 RBM8A ATP2B1 WDR74 NDUFA10 DHX15 UTRN IRS4 UBE2M CNOT1 SEC24C RAB7A GADD45GIP1 PDHA1 H4C1 PITRM1 IMPA2 SLC25A11 YOD1 TUFM PFN1 DSTN MCM4 HAX1 RPS17 CLIC1 TXN HK2 RPL11 DDX1 HSP90AA1 P4HB TES PRMT3 TARS2 SMARCAD1 PCK2 LUC7L3 MPG SLC25A1 CLINT1 SERPINH1 NMD3 TRMT1L AP3S1 SLC25A3 GRSF1 PSMC6 SNRPD1 TUBB6 SKIC2 SRM SNRNP200 PRKCI PPP6C MAST2 ACBD3 TRMT2A LYPD5 CHUK SUCLA2 S100A7A EIF2A COQ9 PRPF31 RPF2 VPS33B HMGA1 GFM1 RPS13 PCBP1 H3C15 XRCC6 MCM7 CDK5 RRP15 CAPG RPL23 ALDH1B1 ABCF2 S100A11 CTNND1 H1-3 DYNC1H1 DPYSL5 SLC25A4 SDF4 SRP68 POLR2H ZFYVE9 LDHA ACAD11 VPS35 TIAL1 ADAR TOP1 CAND1 SBSN SDHA CEP170 TAGLN2 BTAF1 POLD1 SNRPF LARS1 GATD3 SERPINB3 IDE LRRC47 ZNF280A GRWD1 MMS19 RPL24 PES1 TIMM50 PHB2 OTUB1 OGA ATP5F1B IDH3G PRDX1 ABCE1 TRA2A BUB3 IL36G RRP9 ACAA2 NR2C1 SLC27A4 SAFB RPS15A PI3 NOP56 NXF1 PSMD10 MSH2 RNF40 PFKP FAM76A PPA1 CBS RPS2 ATP2A2 NSUN5 RPL12 ATAD3A RPL31 IK RHOG CASP14 VDAC2 FAF2 EIF4A1 ARL1 ERP29 LMNB1 MKRN2 TMEM11 RNF113A TUBB3 LRPPRC FHL1 MELK MRPS34 HADH SLAIN1 OBI1 SF3B2 MTHFD1L GALK1 PYCR3 MAEA RPL29 NAMPT RPS3 SRSF3 RPS28 CKB PRDX6 ADNP RPS14 HSPA8 SP1 LMNB2 SNTB2 ETFA AHCY SRSF7 LSG1 NKRF TMSB4X PHF6 MIF XRN2 NOP2 VIM RAB10 ANKFY1 KPLCE PRPF6 C8orf82 TRIM29 FUS XRCC5 AGL RPS19 NCAPH PPIA DARS2 CST3 RPL8 TIA1 AGPS LGALS7 SFN EEF1G SMU1 ANLN ZNF281 RPL3 UBTF RAB13 MRI1 MTHFD1 DDX21 ACOT8 NPM3 CCT7 AARS2 CHAMP1 UQCRH PLK1 ZC3HAV1 NCCRP1 SLC25A6 LSM12 RPL17 RPL14 SYNCRIP S100A7 RPL23A CAPZB UQCRC1 XPO1 MCM5 ZC3H7A RBM3 PHB1 HDGF IDH2 PTCD3 WDR26 MAPKAP1 LCE3E ACLY PGAM5 SON DDX46 RPL6 MAGED1 FUBP3 ALYREF BPHL COQ8A CS ILF3 CCT4 KPRP PSMD2 RAD50 CALR HSP90AB1 ZMYM2 RPL30 SLC25A5 SUCLG1 WDR82 GLS DSC3 EIF6 AKAP8 LANCL1 IMMT H1-10 UQCRC2 IQGAP1 MRPS35 NUP62 FAM120A PSMC4 BAZ1A GCAT RPL37A MATR3 RPL15 ATL2 ACTB AP2M1 HK1 MCCC2 SF3B3 S100A2 FUBP1 SCFD1 LMNA YTHDF2 PTPN1 CDSN ACP1 PYCR2 MCM6 GART TMEM33 MDC1 TP53 CXXC1 CALU THOC3 GATB CSDE1 TRIM28 MAPRE2 SNRPD3 POLRMT RCN2 EBNA1BP2 SEC13 KIF2A C1QBP NUP155 KCMF1 HSPB1 EIF2S1 ACAT1 YME1L1 PTGES3 ALDH9A1 PLAA CSRP2 GNL3 CDC45 ECHS1 EIF3D RPS4X TUBB4B HNRNPK TOR1AIP1 KPNB1 PSMC1 HSPA1A BRIX1 CFL1 ABCD3 ZC3H4 NARS1 HNRNPM RHOT2 LDHB RECQL QRSL1 RPL13 MDH2 HNRNPH1 S100A8 IDH3B PLEC PMPCB MCAT

Column: 41598_2017_16695_MOESM2_ESM.xlsx-PRPF19_adapted_AP-Gene_names
Caption: AP, we analyzed its ability to identify the interaction partners of the well-characterized RBUL PRPF**1**  Supplementary Table 1
Genes (2261): PYCR2 LYRM7 MEAF6 CTSH VIRMA MRPL17 SLC27A4 RPL31 HMGA1 LCLAT1 U2SURP CHTF18 RUVBL1 NDUFA13 WDR19 ULK3 KPRP NAP1L1 UCK2 EIF4H NF1 RPL13 TRIM32 PRDX5 UBAP2L KIF11 IDE RPS15 GLYR1 U2AF2 GATD1 CANX CCDC12 TRAF2 COPA SKIC3 POLR1B PABPC4 POLR2H PAF1 DDX28 MSH5 PSMD7 ALDOC SKIC2 SRSF3 AKR7A2 DDX1 PNN MMS19 PSMG2 RBM34 LPP MAZ NCAPD3 ZCCHC3 MFAP1 RPL32 YBX3 MRI1 ZBTB11 LGALS3BP DNAJB1 HGS PTMA AP1M1 SLC25A1 HMCES NME3 MRM3 NT5C3A EIF3I MPV17 PTCD3 PGM2L1 PHB1 RHEB GLRX3 RAB7A GTF3C1 SF1 DDB1 BAG4 INTS15 MRPS5 KIF1A RPA2 PEX1 CWF19L1 SRM STT3B CRNKL1 RPF2 MYO6 KIDINS220 DKC1 WDR11 SNRPF NOC4L DHX37 MTHFD1 TXNDC5 PFKL DYNLT1 POLR1C CCT6B HSD17B10 CHD8 RPS3 PTGES3 KPNA6 ANKRD17 EXD2 DIAPH3 TAF6L PRPF8 VCP NFS1 FEN1 ALG11 RAD23B MAP2K2 PGP BSG WDR1 MCM5 CTCF SPR MRPL14 FBXL18 NAA15 CAT RPL12 HADHA SYPL1 GSTM3 HSPA14 RPL37A BBS1 GET3 FAM120B RACK1 CS RAN SPINDOC CSE1L NEK9 PCBP1 NBN DARS2 MRPS9 G6PD MRPS22 ZMYM4 TRA2A CTNND1 XRCC5 SEC31A ATP2B1 RNF20 PSMD6 OBSL1 PGRMC1 SCYL2 CTPS1 USP5 TRA2B SF3B1 CSTF3 MON2 SLC25A13 PDPR GGH AGTPBP1 RPS19 PDCD5 SLC25A19 PLRG1 RPL4 RNF17 EIF3D ETFB YTHDC2 MAEA MPG RPS12 PANK4 ECI1 FLNA TSLIG3B TUBB2A SNRPD1 CCNT1 PRKCA USP24 CAPN7 CTDP1 EEA1 RPS27 GTF3C5 HAL KIF5B SCFD1 GNPNAT1 FBRS EIF4G1 ELOC USP54 SPTBN2 FLOT1 BCKDK RFC4 LARP4B DDX55 HSPA6 COPE ECT2 NSUN5 HADHB ZC3HC1 AP2M1 PRRC2C RPS5 ASPRV1 MRPL44 HECTD1 DDX39B COMT ANXA11 MACROD1 CAPN1 LGALS7 FANCD2 COG3 RPL35 NSUN4 DDX41 ACOT8 HNRNPD THUMPD1 SMG6 EXOC5 HNRNPLL KTN1 PGAM5 MAGED1 ANKFY1 NIPSNAP2 PMVK NUDT5 DCP1A RPL6 RAB21 NONO TUBB6 UBE2G2 ALDH3A2 PMM2 USP19 RECQL NCKAP1 PFKM FAM120A TSEN34 THAP11 IFT140 NUDC ZNF638 KRR1 CCDC93 OGFR DHX40 PPA1 ZBTB48 PRKRA USP14 POLR2A NDUFS2 EXO1 CORO1C KIF7 RNF138 TACO1 ADSS2 KIF1C FBLL1 RAB1A RNASEH2A ZNF326 GBF1 PPIE SMG8 GNL1 MOCS3 WDR54 CCDC47 ASPSCR1 MSH6 HMGCS1 EARS2 NCLN RRM1 ANKHD1 CHLSN CCDC137 PGLS CHD1 TIAL1 PYGB UPF1 TUBGCP6 SLC16A1 S100A2 ALDH9A1 PRMT1 RAP1GDS1 PFDN5 SLTM PRDX2 GNL3 HMGB3 PTPN13 NUP85 RECQL5 GSK3B PPP1R8 METTL13 SLC30A9 NFRKB STIP1 RECQL4 RPL19 PKP3 RPL14 NCAPG NDUFA6 SRPK1 CMAS HIBADH DNAJB11 TBCE CAMSAP3 PDCD6IP ZNF629 EIF2B4 AP2S1 PDP1 NUP50 PPP1CC SF3B6 IPO7 ATAD3B KIF22 GSTZ1 GMPPA EFTUD2 PIH1D1 AIP MAT2B NUP133 ACADM SCAMP4 MRPS21 NUFIP1 PSMA3 TM9SF3 MECOM ZC3H18 ENY2 PIP4P1 SPG7 GCLM PPIL1 SMARCC1 IGHMBP2 SDF2L1 WDR70 MRPL4 GPN1 DNAJA2 AARS1 VTA1 TUFM FDPS RPS8 MAP1S MRPL16 CAND1 KTI12 MYEF2 MRPS23 ATP6V1H USP48 ARPC1B LDHB PSMC2 TIMM29 SPRR3 SAAL1 RPL9 OGDH UCHL1 MRPS14 TFB2M STUB1 SCAMP2 URB1 MTOR CAD P4HB NUP205 MED20 ABRAXAS2 CAPZA1 PTPRF ATAD3A PCMT1 LBR RPL23 MTFR1 ENO3 BCS1L TMPO EIF2B3 SEC24D DNAJA1 HBA1 ERAL1 SCRIB STK39 CORO1B ASCC3 RAI14 DSG4 ADRM1 CALU AAAS SLC37A4 ELMO1 PAPSS1 TBCD ANAPC1 IK RPS23 UBN2 SMC1A INPP5B AHNAK CUL1 NUFIP2 ZC3HAV1 TRIM28 NSDHL AP2A1 GOT2 NUP107 FAR1 CNBP TIMM44 AP1S1 AP2A2 AP2B1 TMUB1 ETFA USP7 MTO1 RICTOR HSP90AA1 SLU7 RPN1 SNW1 WDHD1 ERP44 NAT10 DDX46 HERC4 CPS1 TERF2IP DIAPH1 HSPBP1 TGM1 ESD DDX24 NOSIP PDIA6 SNRPD3 PSMC6 SNTB2 TRMT1L MRPL20 ATP1B3 AHSA1 RBM28 FOCAD SIRT1 ARL8B ZNF687 MSH2 CIT RDX EIF5B TGM5 WDR82 SEC23A ATG5 UTP6 PFN2 GPR37 FABP5 ELAC2 NUP98 RCN2 PYGL H3-7 STEEP1 ATG4B RARS2 PSMB1 EXOSC1 ANK3 NDUFS8 DTYMK EMD CEPT1 DCUN1D5 RPS6 IPO8 STX18 ERLIN1 NUDT4 HNRNPU PUS1 C8orf82 RANBP2 RSL24D1 PTPN23 HDLBP RPS14 KIF18B DIS3 PAICS ARPC3 TRNAU1AP IDH2 ZFR CAPRIN1 ALDH1L2 DHX8 CTBP1 VAT1 BCAP31 NDUFS1 SNRPD2 ACTG1 HLTF ARF6 HNRNPA0 YARS1 CDC42BPB CKB PRRC2A HMGB2 TMEM256 MAD2L2 KIF13B SF3A3 ACOT13 KRT18 OGT OXCT1 EDF1 THOC5 ALDH2 VCPIP1 BLMH LGALS3 CYFIP1 OTUB1 NDUFB4 DNAAF5 CDIPT CCT6A ABCF2 GFM1 BAZ1A NOP56 MYH10 TPI1 TBC1D4 ATIC PARK7 CDK5 POLR3B PPIL3 ARCN1 EML4 CKAP2 SACK1H POP1 NOL11 DHX29 POF1B URI1 NCAPD2 PRKAR2A MAP2K4 VPS33B ECM1 MRPS28 WDR35 CBR1 MTIF2 SUCLG1 H1-5 NDUFS3 RPSA CDO1 CDK5RAP2 RPS27L LPGAT1 TMA16 PSMA1 MGAT2 ZNF768 SLC1A5 SRSF1 DR1 HEATR1 TMED10 YBX1 RAB13 FIP1L1 PRPF40A SUPT16H RDH14 SURF4 MAPK1 CHAMP1 UMPS ICMT ADSL PRDX3 THOC6 MED14 CASP7 ZW10 NUMA1 CCT8 TARDBP AGFG1 CKAP4 AKAP8L RIOX2 PI4KA EXOC8 STAT1 RUVBL2 YIPF5 COPB1 ERC2 RPL22L1 DCAF7 RMP64 WDR25 SDHB PDS5A ACIN1 THRAP3 DCTN6 UBE3A ATP5F1A TOP2A ATP1B1 AKAP8 ARHGEF2 COPS2 KDM1A SUGT1 LRCH2 DAP3 FNDC3B RBBP7 MCM2 NPLOC4 RBM10 CPSF2 OAT CACYBP HBS1L SNRPA ALDH7A1 DNAJC3 INA OSGEP GADD45GIP1 CPSF3 CHD1L BCLAF1 IFT172 MRPL27 CBS UNC45A CTR9 NUBP1 WNK1 PFDN6 RPL37 VDAC2 HPS6 PSMG1 PPP6C ACAT1 QRSL1 GRWD1 QNG1 EIF4E BTAF1 CBX3 CHERP NCBP2 CDC20 ATP2A2 RAB34 PPP1CA TRAP1 HTATSF1 PSMD4 SENP3 UCHL3 GPX8 PSMB6 BCKDHA VPS35 CDC7 SPART NARS2 PWP2 DNAJC7 MTR SDCBP PPIA RPL8 PPIL4 ZC3H7A GEMIN5 ACAA2 PSMD10 AIMP2 GDI2 MTHFD1L LYPLAL1 SHMT2 PGM3 HSP90B1 GEMIN7 HINT2 STXBP3 GALK1 RAP2C NR2C2 MRPS35 PKP1 MRPL40 GAPVD1 PHF6 DBNL RPL27A CYC1 CDC37 NUBP2 HELZ NKAPD1 DDX18 CDC73 FAHD1 OXA1L EIF2S2 EXOSC9 CLTB PGAP4 PSPC1 NAA35 HNRNPDL IFT57 GSTP1 SMC4 EIF4A1 MCMBP HNRNPA2B1 FERMT2 ALDH1L1 SERBP1 BAG3 GPRASP2 BLM COPB2 COA3 SKIC8 VIM MARS2 ABCF1 MLF2 EIF6 AFF3 UTP18 CLTA GNAO1 GTPBP1 ZC3H15 INTS1 NDUFA5 IARS2 L3HYPDH SDHA CPT1A LENG8 NUP93 CCAR2 LRSAM1 MRPL11 VPS4A FARSA PRKCI FYTTD1 UBE2M WRNIP1 PSMD3 RPS28 TRMT112 SLC25A21 ANAPC10 EDC4 SUCLG2 MLLT11 DHCR7 PYCR1 SRSF11 NGDN XRCC6 FASN CTPS2 ORC5 PHF8 CWF19L2 LENG9 DARS1 VDAC3 COPS8 ACTR1A BLVRA TAF15 PMPCB RPS25 ELAVL1 TRRAP CCDC124 TRIM25 LYZ PTDSS1 CDC42EP1 RHOT2 PCK2 GMPPB STOML2 SMG5 RAB39A CDK2 PPP2R1A CHUK ITPA ATL3 GCN1 SMC3 COQ8A ATR SLC25A4 PRP4K COQ8B CHAF1A TNPO3 PC PDCD11 RASSF7 TMEM205 SCP2 NDUFA10 IDH3A RNPEP UBE3C ATP5F1C DUS3L ABCD3 MAPKAP1 PA2G4 PARP1 SLC3A2 BRIX1 RPL38 GIGYF2 MICOS13 MDN1 MSI1 PDCD2 HSPD1 TXNDC9 PABPN1 ATXN2L SNRNP200 EPB41 RBM22 CUL5 CCT4 SRP14 PAN2 MRPL42 RHOC MAP4K4 USP15 SFXN4 SMARCA5 ACLY DFFA SCO1 VDAC1 TRIP12 ZNHIT3 MRPL49 FASTKD3 LARP4 NUP160 ACTL6A SSB TUBB8 MRPL37 MRPS10 ANXA1 MT-CO2 COQ5 RFC1 PRPF6 MRPL15 RPAP1 PRKDC ASS1 SSR1 GNL3L PKN2 SAE1 FAF2 L2HGDH TFAM RBBP6 PELP1 PTPMT1 IFRD1 ABCE1 EEF1B2 RCN1 GSTK1 RTCA XAB2 HM13 EEFSEC CDC45 LMNB1 PTCD2 WDR6 RPS7 SLK VCL A2ML1 RPL17 KNTC1 SEC22B SFPQ HK2 FH ALDH1B1 GSK3A AGL DDX6 EBNA1BP2 DSG1 SSRP1 RPS18 SRP68 KLK7 NBAS EIF2D ARHGDIA RPS24 YTHDF2 RPL28 LUC7L3 CDC42 HSPB8 EYA3 SPTBN1 NOA1 SYNGR2 DDX10 TGM3 CTDNEP1 NOB1 PPM1F TMEM38B ATP5ME RNGTT SF3B2 IFT122 EIF2S1 EIF3G WDR5 MTA2 STARD9 ELAVL2 RBM4 FAM76A LYPLA1 RPL27 RPL18A UBXN1 CLTC NAA10 HDAC2 TUBB ACAD8 AARS2 DHRS7B GNL2 DUSP12 MRPL47 GPD1L AAMP NELFE ZMYM1 PDIA5 UFD1 DNAJC13 MAPRE2 C1orf35 RPS9 SNX17 KNSTRN CLPB VPS26C DIMT1 AKAP17A HSPA9 DCTN4 HSPA4L POP4 NKRF AUP1 MGME1 IDH3B RABL3 SRSF7 ZMYND8 EXOC3 SPTLC1 LRRC40 MACROH2A2 MRPS6 ARV1 DSC3 RPL30 ATP5F1D RNF213 IPO9 DYNC2I1 ANAPC7 GGCT COMMD2 RFT1 EIF4G2 NANS PDK3 PPP5C NIFK REL MCM10 DDOST RNF31 COPG2 AAR2 MTDH FXR1 DCAF13 RANBP1 MRPL18 EIF2B1 ACTR1B NPM1 SREK1 RPS15A SRP19 HSPA1L EEF2 ZNF281 NAMPT RPS3A PIN1 LLGL1 BAG2 PGAM1 MED23 MTHFS EXOC6 AP1G1 MRPS11 RRP12 MTPAP PPHLN1 DYNC1LI1 CHD2 INTS7 HSPA5 CTBP2 ECHDC1 RPS19BP1 CPSF4 PFDN1 NCCRP1 CLIC4 HPRT1 SERPINB5 BRCC3 ZNF207 MCCC1 SSR3 HTATIP2 POGZ ILF3 NOLC1 SKP2 RBM17 TASOR LARP1 HSPA4 KYAT3 DCAF1 FXR2 APRT SENP6 DNAJB6 EZR POLD3 YWHAZ NEFM ARG1 MATR3 ATP13A1 PPP4C TUBGCP3 VPS26B ALDH16A1 SBDS CAPN2 FNDC3A ITPRIP MDC1 NOP58 ZNF592 CSDE1 DDX52 SYNCRIP PRRC2B MED16 MRPL23 HSPA8 ACSL1 LMNA PSMC4 S100A7 HNRNPF MAD2L1BP RALY ZMYM6 SP1 MIB1 ANXA4 ESYT1 PPP4R3A MYH14 COG4 EEF1G RRP8 PPTC7 RNH1 TUBA4A RPS16 PPM1G FLNC TCF4 AASS SCYL1 QRICH1 PFKP HNRNPAB ATP6V1B2 POLD2 DNAJA3 SFXN2 GNAI3 OCRL TES DPM1 SERPINB12 PHGDH ETHE1 NDUFA12 CCT7 MRPL38 H1-0 NT5C CNIH4 DSC1 IMPDH2 RNPS1 RFC3 UBAC2 RPL15 RPL29 SEH1L EXOSC10 SSBP1 AK4 ACOT7 DNAJB12 COL14A1 XRCC3 SEC13 SMNDC1 NUP43 PSMD13 LEMD3 ZC3HAV1L TRIP13 PAPSS2 UQCRC2 NT5DC1 TIMM50 NUP155 GNB1 DLGAP5 DCD SAFB TOMM70 ALG13 SLC44A3 EIF3E FANCI GEMIN6 HEATR5A IGF2R PGM1 C1QBP GART CEBPZ PSMD2 ACAD9 RPL10 SETD1A PUM1 CAND2 DCTN2 VPS51 LTF RPLP2 DICER1 FABP4 RTCB INTS6 IKBKB RPA1 NUP88 COTL1 SBSN SNX9 OPA1 HK1 WDR77 ATP5PB KPNA1 HAUS6 MRPS27 YWHAE PTBP1 RPL5 HNRNPH1 ABHD14B SMC2 GLS EHD4 THOC3 GFM2 TLCD1 CPSF1 TRAPPC8 MRPL39 DDX17 KIFBP SORD HIGD1A ELP1 ACBD3 XRN1 MAT2A SBF1 PSIP1 S100A8 TCAF1 TKT PSMB3 AGPS TUBB2B SLC4A2 RPS2 CYB5R3 SF3B3 STRAP ALDH18A1 TXNL1 ENO2 RACGAP1 USO1 GTF2I PFAS PSMD1 PJA2 MTREX AP3D1 PELO PCID2 VARS1 CBR3 RBM25 UBR4 ZZEF1 IQGAP1 PNP SART1 SART3 MRE11 NAXE RRS1 TFIP11 GNE APAF1 PIK3C2A RRP15 PIGR ZBTB21 ARMC8 RP9 CASP14 VPS26A PRPSAP1 TARS1 ZDBF2 SPTAN1 RRBP1 FUBP1 AP3B1 ACSL3 RAB5C ERP29 HSD17B4 SEC24A SRPRA TOMM22 SERPINB3 EIF2AK2 CLN6 SON RBM4B RPS11 SND1 EIF2A VWA8 SLC25A24 DHX16 CPNE3 ABCF3 CDC23 NOP14 SNRPE MRPS34 KRT19 ACAT2 ARIH2 NKAP TEX264 UTP14A SLC7A5 POLE EIF3F ALOXE3 UROD CLUH LRRC47 MRPS33 TSFM TTF2 ADPRS ADNP IMP3 NUP153 SEPHS1 MRPL43 CLASP2 THOC2 ATP5IF1 LETM1 ZMYM3 LRWD1 TFB1M ORC3 WDR74 NCAPG2 PYCR3 LAMB1 MRPS2 NAP1L4 GPATCH4 DAZAP1 IDH3G CISD1 SRPRB FASTKD5 CTNNBL1 RPL18 COPZ1 KATNAL2 PRIM2 TBCB YWHAQ MRPL13 HDDC2 CDK12 LIMD2 RASA1 PITRM1 AP1S2 SSR4 H1-3 NUCLEOLIN RPL7A LRBA PCBP2 OSTC SIN3A PRPF4 ZC3H11A MOV10 PRPS2 FAU IKBKG ACTR2 DLAT PIP GOLGA4 DNAJC2 LAP3 RFC2 PRCC CKAP5 RPS13 GTF3C4 TXN MTARC2 ENO1 POLR1G PKM CNP ACSL4 CCDC22 ACADSB TMSB4X HEATR3 DSP PRPF19 SEC24C GPI LRPPRC PPP4R3B EIF4A3 RPA3 RCL1 HNRNPL HADH TECR RBM14 KHSRP KPNB1 CLPX PTRH2 ATXN10 FTSJ3 XRN2 INTS8 DOCK7 TRAM1 LSG1 RPL11 VEZF1 BCKDHB PARP2 PSMA4 DDX21 GRSF1 PDXDC1 CSRP2 UBR1 ISY1 TMEM209 RRP1B ABHD10 AP1B1 DDX50 SMG7 SEC24B MRPL33 IPO11 ACACA NUP37 RIF1 AZGP1 BAZ1B DCTD GEMIN4 MAP1B GAK AFG3L2 KARS1 MYCBP2 TSC2 RO60 SQSTM1 PURA ACO2 NTPCR ERH CHCHD3 PFN1 UGGT1 RPL7 HSPA1A EPRS1 NOC3L NEK2 ATP6V0D1 TUBB3 DHX38 SLIRP TRIM33 GSTO1 SEC16A MRPS18B ALDOA HUWE1 TP53BP2 HDHD5 LYPLA2 MYH9 POLD1 MRPS24 SF3A1 AK1 ILK IGF2BP3 LARS1 GTPBP4 PABPC1 RPL22 DDX47 ATXN2 WDR18 BPNT1 MTHFD2 RPS29 CDC5L SSU72 NSUN2 PDS5B ATG4C NFXL1 SAP18 RPP30 HAX1 PGD XPO5 PLAA SMU1 COIL DAD1 PSMD12 TF BUB1 NSFL1C NMD3 TAB1 DLST BUB1B CARS2 SMARCA1 HSPA2 PDIA3 CCDC8 AIFM1 RNASEH2C UBTF SMARCAD1 MAP7D3 MTPN CSTF1 STAU1 HERC5 KIF2A INTS3 TUBB4B MRTO4 OXSR1 PDRG1 CA2 SEC63 RB1 DECR2 OGA CLIC1 UGDH NCBP1 SLC25A11 POLR1D TCEA1 RPL7L1 AMBRA1 SMARCA4 YJU2 PRPS1 VPS16 DDX39A DHX36 RPS17 POLA1 LANCL1 COX5B STRBP TRUB1 PSMD9 SUGP2 PPP6R3 RCC1 FUBP3 URB2 CD2BP2 TP53 MEMO1 MSTO1 CTH DDX54 DPF2 TNRC18 NOP2 GNAS KDM3B RPL34 GMPS NSF RPN2 U2AF1 UBL4A GSDMA KPLCE MRPL48 RABEPK PNO1 CLNS1A FECH PBRM1 EEF1D DDI2 SLC25A3 DHRS4 TMT1B EDC3 TP53RK PSMB4 PSMA6 SUPV3L1 RBX1 EMC1 RAD17 RIOK2 TOP2B IRAK1 DSTN HNRNPUL1 NUP214 FLII POLR2E ALDH5A1 TBC1D9B TBL2 CSTA HSD17B12 MRPL24 HAUS5 CXXC1 PSMD14 RPS4X RAD21 NXF1 MRPL57 XPO7 HACD3 HNRNPA3 PDE12 MCM3 PRPF38A TPP1 RNF40 AK6 HMGB1 HNRNPM ATP5PO VPS29 SRBD1 POLR1A TTN RBM8A PIK3R4 CDKN2A PSMC1 FRG1 YBEY UACA COPS3 DRG2 GTF3C3 TAB3 DUSP14 NIPSNAP1 THUMPD3 ZNF512 SERPINH1 TOE1 TSR1 INO80 EI24 KIF4A PPIH FHL1 RSL1D1 VPS8 ASNS PPFIA1 YARS2 PSAT1 ARAP1 AFDN MRPS17 GUF1 IRS4 YWHAB UBR2 INPPL1 ACP1 KIF2C CC2D1A GLO1 RANGAP1 RPTOR PAXIP1 SDF4 RAD54L2 TBL3 AHCY MRPS31 CPA4 THNSL1 EHMT2 CWC22 AP3S1 PRPF3 ACAA1 MRPL12 TMX1 TNPO1 MAP3K4 DDX23 POLRMT MRPS30 NOP10 PPP1R13B PARS2 LYAR SRP72 S100A9 DHX57 PRUNE1 SNRPA1 TPP2 KIF21A JUP CDSN HDAC8 RPL36 SLC25A12 DYNC1H1 CSK WARS1 TEX10 RPLP1 NACA EIF2B5 ITCH TANC1 SRRT SLC35B2 DCTN5 NCAPH DDX5 COXFA4 CAPZA2 ETF1 RAD51C IMPA1 BPHL PRDX4 TUBA1B THADA NUP210 CHP1 ALG2 PPP4R2 METAP1 DDAH1 TBC1D15 KAT7 TMLHE NUB1 GCAT CDC40 PDHB ALG1 CCAR1 USP39 SGPL1 SESN2 PUF60 DHX9 DHX15 CPVL NUDT21 XPO1 ADAR GPT2 MID1 NDRG1 ZG16B MRPS15 SNX18 SNX27 FKBP4 TRABD TTC27 TNRC6B DDX51 CAMK2G MRPS7 SLC25A6 DNAJC10 LRRC15 SMCHD1 HAT1 TRIM23 ATAD2B MCM6 DPH5 CPSF6 SLC25A5 LAS1L FLAD1 ALYREF DDX27 RPS27A ANLN WDR3 PSMC3 POLDIP2 ELOVL5 SMARCC2 TUT7 TARS2 PDCL RARS1 RPL3 FASTKD2 ECHS1 MRPL10 LRRC1 SYF2 LMNB2 EIF3M PRPF31 CIAO2B PFDN2 RAE1 TOMM20 PKN1 SUCLA2 ANKRD27 MRPL19 MRPL46 DHX30 PPM1A RAD50 RAB3GAP2 MACROH2A1 CBX5 THEM4 MDH2 ACAD11 LIG3 MAGED2 IGF2BP2 LUC7L2 PTK2 IGF2BP1 PES1 PLK1 DRG1 GRHPR HMBS LAGE3 WDR48 MYBBP1A STT3A RBM5 TTLL12 CIP2A EPPK1 TRMT5 UFL1 WDR41 CNOT1 SNRPB2 FSCN1 JUN ALG5 RFC5 TMEM109 MCM3AP KLC1 BCAS2 CNOT10 IPO4 TXNDC17 TTC21B NARS1 NAA50 INTS11 HACD2 PHPT1 TSLIG3A PTPN1 LSM12 CARM1 MRPL45 LRRC59 PSMA5 UBA1 SRP9 AQR HNRNPH2 H1-10 HNRNPR SAMM50 KRT6B DLD SCML2 LPCAT1 PSMB5 MKI67 SRRM2 FKBP8 JAK1 HSDL2 FARSB SMPD4 MRPS12 PPIB RBM39 MSH3 GANAB FBL TENT2 AGK SHOC2 FBXO22 TRIM24 MRPL22 MYO1C ALOX12B MRPL21 LIMD1 PGK1 IARS1 PHB2 EIF3B TPR EPB41L2 ADNP2 CEP170 POP7 MMGT1 TOR1AIP1 NDC1 LDHA KCTD12 UCHL5 POLR3A IQSEC1 PHF5A RTTN TALDO1 ATG12 USP9X AURKB POLDIP3 SHMT1 DECR1 FLNB PIP5K1A NMT1 DDX20 SMN1 DENR COX4I1 DYNC1I2 PRMT6 HSPH1 UFSP2 GNB1L PPP4R1 WDR33 AS3MT INTS4 SELENBP1 PRPSAP2 RBM15 PPAN RAB32 PRMT3 HNRNPK GYS1 FSHR CBFB UBE2O MCM7 S100A14 TOP1 ZNF280C HACL2 MLST8 CHTOP NOC2L DEK PPP1CB ATL2 PDXP PSMC5 NDUFAF3 H4C1 TOP3A SFN AIMP1 EXOSC8 TMEM33 WAPL CDK9 IDI1 PARD3 SH3BP4 PFDN4 YME1L1 PDLIM7 HSPB1 ESYT2 SUMO1 DNAAF10 BABAM2 RAC3 RPL35A SLC25A15 IPO5 NME7 INTS2 RPL21 SAMHD1 TCP1 CCT5 PNPLA6 RPL24 PPIG GAPDH CFL1 GLUD1 RPL10A EXOC4 PRDX6 APPL1 ESF1 LMO7 UTP4 COPS7A KIF23 ZYG11B HINT1 PTGR3 HIBCH RIC8A MYO1D MAD2L1 NVL UTRN ACTR3 FUS CLPTM1L SRP54 LIN28B NKTR TCOF1 KMT2A MIF HCFC1 MCCC2 POLR2C NOP16 LONP1 PDHA1 CDC27 ERLIN2 ACTB PRKCSH RPL23A POLR2B GPSM1 CHCHD4 ZC3H4 MAGT1 HNRNPH3 HELLS EWSR1 TUBB4A ZMYM2 SLC39A11 ATP2B4 SMARCB1 GNAI1 CWC15 GET4 RDH13 AK2 RPAP3 PRDX1 SNU13 VBP1 BUB3 TOPBP1 EXOSC2 UQCRC1 NDUFB9 MRPL41 GOLPH3 ZCCHC8 H1-2 PCNA TUBGCP2 MRPS26 EIF3A NPM3 SH2D3C PSME3 MCM4 CSNK2A2 EXOSC3 PLCG1 VPS52 CALML5 SEC23B TUBA1C NOM1 THTPA NYNRIN MCAT CAPZB IMMT DNA2 UBE2Z ARID1A GTPBP6 DDX49 RDH11 TCERG1 ZFC3H1 CAMK2D SLC35E1 SFXN1 GPS1 RBM7 COX5A RPS21 TMEM165 CTSD BCCIP DNMT1 SF3B5 PDK1 SPAG9 DHX34 CPNE1 ILF2 GFPT1 CCT3 MARK2 YOD1 ATP5F1B MYO1B CCT2 ARMC6 RAPGEF2 TMEM11 XPOT BCAS3 PKP4 METAP2 RHOG ELMO2 LINS1 COPG1 PAFAH1B1 NCOR1 CELF1 SPNS1 GATD3 TAB2 HP1BP3 ARPC1A ZBTB10 NUP188 SARNP MRPS25 WDR75 RINT1 GDPD3 SLC35F3 PSMD11 RPS20
